Paper: PMC10065799
Gene lists read by software from the paper's tables and supplementary files (Rummagene). Names were converted to human gene symbols, whatever the organism studied; row order is not kept.

Column: elife-82345-fig4-data1.xlsx-kinase-vs-peptide-Gene; elife-82345-fig6-data2.xlsx-SH2-vs-peptide-Gene
Caption: directly calculated enrichment scores for each peptide in the pTyr-Var library (Figure 4A and **Figure 4—source data 1**)  Enrichment scores from tyrosine kinase pTyr-Var screens.Data are provided in a flat sheet with average and standard deviation values for all kinase-substrate pairs. Data are also provided for each kinase as a side-by-side comparison of enrichment scores reference and variant sequences and whether the mutation was considered a significant in our analysis. Three sheets are provided listing substrates for c-Src, Fyn, and c-Abl that are also found in a curated list of kinase-substrate pairs in the PhosphositePlus database
Genes (1965): FGF6, NDUFAF4, L2HGDH, CTNS, PLCG2, ALB, TNNI3K, RECQL5, CLEC12B, DOCK2, TGFBI, CKM, SCN4A, PKP1, PRNP, PDE6C, SYTL4, TKTL1, CHAC2, GRIN2B, CCDC102B, KRT75, ST3GAL6, CPT1B, NRAS, ZBTB5, GLB1, SYT1, HNRNPA2B1, ASB10, SH2B1, TMPO, FABP4, SHC1, AKR1D1, DDX27, UQCRC1, VIM, PFAS, SLC28A3, LZTR1, UPF3B, ZBTB46, MACC1, SMARCA2, EIF1, CLCNKB, ARFGEF3, IL6ST, SCN2A, P3H4, MTMR14, CYP3A7, KRT33A, THG1L, CHGB, ORM1, PLBD1, IL1B, SIRPA, LARP4, GRAP2, CHST8, RARS1, RYR1, ANG, RAD50, PLXND1, MGAT4B, NBEAL2, ECPAS, UBD, SERPINB1, SART3, KRT26, KRT8, NID2, PTK2, TMEM230, UROD, IRS1, MAP9, NOMO1, ADRB2, ITGAV, CSNK1G2, PLEKHA2, BLTP1, EML2, YBX1, CRIM1, IL2RB, TNS4, LRP2, DCTN1, FUT3, ARAP2, CHGA, UNC13D, PSMD9, APTX, CYCS, FLNA, NAXD, LENG1, WNT4, ODAD3, ENTPD3, ZNF573, CDH5, AIFM1, MMS22L, ICAM2, PCDH19, DEGS1, PRC1, DNM2, UBA7, PRIM2, DCDC2, TAF4, ETNPPL, NUBPL, PMM2, PKP2, ZNF100, RIPOR2, HYDIN, SPEM2, EPHB3, JMJD1C, PSTPIP1, ACTN2, ACOT4, IFT172, SH2D1A, CLIC5, PEAK1, DNM1, GNPTAB, SMARCC2, LCTL, UBE3A, CACNA1A, IRAK4, LCP1, MCM3AP, COL4A1, ALDH3A1, PSME1, BIRC3, MMP8, POLR1C, LGR4, ATP7A, MYLK, CARD11, CDH23, TTC21B, EXOSC3, CYP21A2, KNSTRN, GRIA3, LTK, ABCA4, GNE, MAGEA1, GLDC, ERBB2, PC, CSF1R, TRMT61A, LRIG1, AHNAK, IMP4, POLR2A, PKD1, GATD3, VAV3, TGM4, PFKM, SPRR3, TRPV4, CNGA3, E2F3, PTPRN2, ITGB4, ZNF236, MYOC, OR8K3, TTLL10, GAPDH, PLCG1, CDC14C, VCAM1, DNAI2, IGSF22, LEF1, KRT3, ALCAM, MKI67, GTF2E2, ZNF543, AHSG, NFIX, TRIM39, TMEM240, ITGB7, DNAH5, SAXO2, ARF1, LMTK1, FLVCR2, TGM1, B4GALT4, INPPL1, ANPEP, ADM, MAST2, SEC22B, ZBP1, EPOR, IPO4, ANGPTL7, ADGRE2, PRKCZ, PTEN, LRP5, KRTAP20-2, MCFD2, RPL35, KMT2D, SRA1, DDR2, TNNI3, TIMP3, FANCA, RPL23A, TASOR, ADGRL4, NPHS2, RMI1, ATP2C1, QPRT, SETDB2, KMT2B, ALPL, MTHFD1, CKAP5, RIN1, TUBB3, TJP1, PRSS3, SCN5A, PGAM4, POMT1, DTX2, NKAPL, NEIL3, MNS1, CHEK2, TNNT2, CFAP47, CEP43, PAX5, MRPL28, JAK2, NNMT, MSH6, USP54, MMP14, SARS2, SLAMF7, MMAA, PLEC, AGXT, ABI1, RET, MMP23B, SCO1, GIGYF2, CALM3, ACADSB, GSTO1, CFAP410, JMJD7, ARHGAP1, KCNA1, FLNC, KCNT1, F11, ADAMTSL2, ACTA1, PIK3C2G, GALE, RS1, MASP2, MAP3K4, ALOX5, CD200R1L, OR8U3, IL4R, PAK1, HDAC3, PPFIBP2, TET2, SPP1, DTX3L, ENPP1, CNBD1, GPI, C10orf71, CCT7, HMOX2, MAOA, HEXA, CSNK2A3, TARDBP, CDC42BPB, KNL1, SYNE1, GATAD2B, SLC6A2, GBA3, UPB1, ABCC6, HRH1, MAPK14, PANK2, TRPM4, CLIP2, SMCHD1, CDK5, L1CAM, SPATA16, BMPR1A, BMS1, NEDD4, ELP5, TPR, TUBB8, ALDOA, NUP93, MYO1A, GAGE12J, FAM3D, L1TD1, CCDC82, KLK2, MUC17, KARS1, GLS, ECEL1, OR6K6, DNTTIP2, PAK6, TRIL, STK36, TAF1L, NTRK3, PTDSS1, FGFR4, GALNTL5, EPHB2, CCT6A, GOLGA4, DOK7, MAP1A, BLM, LACTB, ASNS, STXBP2, PDCD6IP, EIF2B3, IDS, CPT2, CNGA2, SASH1, PRAG1, BTK, MTUS1, CSNK2A1, RCN1, CYP7B1, MMP27, SBDS, MYO5C, WNT5A, NKD2, HYOU1, NMNAT1, SLC3A1, PSMB1, CDH4, PSEN1, MYORG, RAD23A, BEX1, MVD, MAP3K2, CARMIL1, CREBBP, NCR1, GATA6, TSPAN7, CYB5R3, WDR19, SYCN, VAV2, TTC7A, DLK1, AR, BBS10, ROR2, FRS2, MYO7A, H1-3, SEMA3F, CAMKV, FXN, TUBGCP6, F8, RAI14, CTSK, IARS2, GREB1L, EIF3J, UGT1A1, AMZ2, RAB11B, CCT6B, SERPINC1, TPP1, SEC16A, TMPRSS12, XRCC2, YWHAG, CPS1, NARS2, SNRNP200, SESN2, ITGA3, C1orf162, RPGRIP1, ALPK3, ACSF3, USP8, SIX3, GPR143, RAPGEF6, POC5, TFR2, TTC3, METAP2, EREG, NOG, AKR1B1, MPL, PAPOLG, RGS13, ANTXR2, OR8H2, SLC4A11, PKD1L2, GBP6, ACTG1, FAT4, GARS1, SYNM, NRK, GHR, HSPA1A, ADAM12, KRT19, TEKT1, MME, NOB1, RCOR3, STK11, PABPC4, RECQL4, TMIGD2, CFAP58, FGG, PDPR, HK1, C4BPA, MBD1, OR1A2, DSCC1, IQGAP2, CACNA1C, BACE1, NPSR1, LRIT3, EPHA2, SYK, SACS, CRYBB1, ACP1, TPM1, AKAP4, TRPC6, MYO3B, MAN2A1, RBBP6, PRKG1, ABCC2, FLT3, SET, PUM3, ACTG2, FGFR3, HSPA4L, SEPSECS, IRF8, PAPPA2, ROCK2, MISO1, FAM171B, FKBP6, STXBP1, FOXE3, SIGLEC12, RPAP3, PHIP, EIF2B5, NDUFS1, MITF, LMNA, EFCAB12, SUMF1, PDHA1, ATP6V0D2, TYRO3, RBM14, VPS13B, FHL1, CAMK2A, ARAP1, KIAA1210, ADAMTS18, PPP2R1B, CFH, LLGL2, CACNA1H, TSPAN12, ZC3H18, ANK2, CDK13, LPP, GCH1, KIT, DCP1B, EFHC2, ECHS1, CYP17A1, FBP1, FOXL2, CLNS1A, MCM6, KCNQ1, RANBP2, SFSWAP, HADHA, DHFR2, MCPH1, ETHE1, NTRK2, OPRK1, PTPN11, BARD1, MYOM2, CXCL11, NELL2, YY1, GSTP1, COL6A1, ABHD12, KCNJ12, MYD88, NLRP3, RPL10, LDAF1, MYEF2, INPP5E, CD59, PIGA, ACTN4, TKT, UMPS, NLRP7, RAB3C, SLC28A1, CLSPN, FLG, BCKDHA, ACTB, GRHL3, PACS1, TSC1, GDAP2, ALK, HRC, MYH2, SORBS1, MYH4, SPAST, SCP2, ACAD9, ERN2, DYNLT2, OR2B11, LYZL6, NTHL1, GALT, FLT1, CKB, CYFIP1, FBN1, RHBDD1, SIPA1L3, BSCL2, CYP4B1, DSG2, TNS3, ADGRA2, ZNF281, SPATA17, SGCE, HAUS3, MYO5A, TSC2, QDPR, NEFL, SOX11, ITGB3BP, DCLK2, CTRB2, NHS, MXRA5, BUB1, SHANK3, GATM, EFCAB6, FCRL4, ABCC1, ARHGEF7, ROBO1, TJP2, KLHL4, KRT13, ATP2A2, MARK3, HAP1, CP, ADSL, MAP2, CLCA1, LDLR, USH2A, IL3RA, MAP1B, TF, NTMT2, SLIT2, BCO2, DDB1, GYPC, HARS1, SLC25A1, DNAAF11, HESX1, MARS1, RASAL2, PDGFRB, GALNS, DYNC1H1, UBTF, SLC39A4, ADPRS, FOXF1, ASAH1, TTF1, KRT10, FREM2, ABCC8, ZG16B, THAP1, MYH9, TGFB1, BBS4, SRRM4, SPATA18, CNKSR1, RAC3, GGCX, RPF2, ABCG8, ALDOB, SLC52A2, SCN1A, FCRL3, BCL2, PDPK1, KRT74, HBB, CAMKK2, C1QBP, DHCR7, ZNF862, CC2D2A, ANO1, SPINT2, SYT3, GDI1, GPR179, ASS1, GPAA1, PLEKHG4, RP1, RNLS, F10, ST3GAL5, PLOD1, YWHAZ, CRLF1, RYR2, EFHC1, LEMD2, MTHFS, GAA, SLC12A3, CCDC116, BEST1, ZIM2, RBL2, WDR5B, UGGT2, BRDT, KANSL1, HUWE1, DPP10, BCHE, PRDX3, MMP3, IDH1, NRCAM, STX2, A2M, STAT3, FLOT1, BRIP1, SLC35G2, MAX, LRFN1, GBA1, APRT, PCNX4, SACK1B, GJB4, PRKN, GJA1, CHP2, CXADR, SPEN, FGB, EIF3A, NPY1R, GRIA4, NEDD9, PURA, TRIP6, LAMA3, CWC22, CYP4A22, SLC25A5, AICDA, KRAS, TRPV1, CASP5, SFN, MAPK13, OAS3, MAGEA4, PBRM1, H6PD, ACAT1, ZPLD1, FNDC3B, RAB14, CDH17, ADD2, LRRC7, ESS2, IL23R, NGEF, AKR1C3, ASB2, FBXO8, MIPEP, RAB18, ZMPSTE24, DDR1, MAGED2, TNIK, DGKE, ERBB4, CFAP45, PLEKHA7, IGSF9, GLUD1, CTNNA3, BBS2, SOX10, CPO, IRAK3, CCPG1, IL17RB, DYSF, HLA-E, PANX1, YIPF7, IFT80, AK7, DCTN4, NPPA, ZSWIM4, HLA-DPB1, HPRT1, BCL6, COL22A1, CD19, GPC3, SMS, CDC42, OR2T1, SUGP2, GLRA1, MAPRE2, TMC2, PTCHD1, DENND2B, CNTN4, PROS1, KDM4C, SLC34A2, DES, LIG3, STRN3, RBM10, STAM, NATD1, POR, REV3L, INTS13, ZNF830, MMUT, EEF1A2, OR52J3, RANBP17, TNC, APBB1IP, PDE6B, SART1, SLC7A7, HSP90AB1, EIF2S2, IDH3B, RPS8, MATR3, GCLC, GJB3, FLNB, MPZ, CTNND2, CASQ1, PDGFRA, CDKL5, ZNF347, DOCK10, PRKACA, NLRP14, BAP1, NXPE1, CCDC170, WWOX, TUBA4A, SORL1, GAB2, XPA, EPHB4, UNC13B, CASQ2, JAGN1, PTS, NRAP, ITGAE, SUCLG2, IGFALS, C1orf116, FCRL6, MCM4, CFTR, PRG4, MICA, SEC24A, TOP1, PLPP7, PUS7L, GRIN2A, XPC, GPX4, IGF2R, CPOX, GH1, OTOF, COL8A2, MAML2, LBR, ACAN, ANXA1, KIR3DL2, CNTN6, EPHA3, LGALS3, DDX3X, HGD, ZG16, MECP2, HNF4A, CLTCL1, FAM111A, MRPL3, LRIF1, RB1, PGM5, VWF, NWD2, MYO3A, IL21R, RBMX, PDK3, BAG3, TMEM87B, DCHS1, DDX5, SLC26A3, HSPB1, WFIKKN2, REPS1, LAMC2, PTPN14, CHST6, PTPN12, GSR, IVD, ACTN1, LYN, PRKCG, CYP2D6, KCNIP3, IKBKB, ROS1, SH2D1B, LDB3, CLNK, PAFAH1B1, NSD1, SLC2A4, OSCP1, TNS1, TRRAP, AKT3, PRKDC, OR8D4, PKLR, LCT, DOK2, DOCK3, SOS1, SLC38A4, ABL1, KIR3DS1, ZNF676, STK33, CST4, RAPH1, CEP120, MGMT, RECQL, PIGB, RNASE3, CAMK2B, IRF2BPL, SERPINA7, BTD, UNC13C, SELE, STX5, MEP1A, FOXG1, RBM47, PCDH15, FAH, UBA1, BPIFB2, FAM81A, DPPA2, SND1, GSS, ALPK2, FOXP3, ETV6, RBL1, TP63, ZNF283, HMGCS2, WDPCP, ZDHHC23, HMGB1, REPS2, PRKCD, C7orf57, SGSH, ZZZ3, DCX, NR3C2, RERE, GAMT, FAS, NFKB1, EPHA10, EIF3K, RASGRP2, G6PC3, PIP4K2A, CCDC42, RBM4, SDHA, GABRA1, AIPL1, MYO1B, PSMA7, SHB, KPNA1, ARFGEF2, NSA2, ATM, ADGRG2, TARS3, TMED1, MEGF10, NIPBL, SLC22A5, PEAR1, CHRND, KRT39, FAM161A, PLA2G2D, SVIL, NANS, SYT2, BCLAF1, LCK, HARS2, WAS, TBX15, CDC5L, SH3PXD2B, PLEKHG2, RPA2, SLCO1B1, INS, EIF4G1, CASK, FGF10, ARMC9, TMEFF2, ITGA11, ERBB3, HLCS, PLD2, SPMIP9, PLCD1, LITAF, DYRK1B, PTGS1, MTDH, ALDH5A1, DCC, DSP, FGFR1, NCKIPSD, CCDC178, PES1, CD55, PRKRIP1, NOX1, KCNJ11, DHX58, ZMYM2, TSSK2, IARS1, ACVRL1, CPLANE1, HDX, AXL, NAT1, PDZD2, SRC, CTPS1, CABP5, ABCC12, RFX2, ALDH1A1, NDUFA8, CDK11B, EFCAB3, ADAMTS16, PRKCI, PLP1, PIK3R1, NCAPD2, SETX, NPHS1, HJURP, LARGE2, KIRREL3, HAGH, GAB1, KHDRBS3, TENM4, CERT1, ABCD1, FGA, PPA2, ADGRD1, SLC9A9, CPXM2, PARS2, IKBKG, F5, RLF, MCCC1, CASD1, USP24, GNB3, PKHD1, TGFB2, RAC1, RIOK2, CDCP1, NTN1, ACO2, PIGN, NUP98, HBA1, PDE10A, SCARB1, TTN, FN1, GPATCH8, DNAH3, BCOR, MORC2, GUCY2C, MTR, IGLL1, KRT1, PMS2, ITGB3, KRT6B, CYP2C8, KRT40, EPHB1, CDC14A, STAT1, CD5, MAGEC3, P2RX7, ACOX1, BCAR1, GRB14, APC, GCDH, ADCY10, MC4R, HNRNPH2, GNS, STARD8, FSHB, GDNF, HNRNPA1, ZFPL1, MT-ATP8, REEP3, ATP6V1A, PKMYT1, FOXI1, BRD4, TERT, LPCAT3, EMD, OAS1, XPNPEP3, APBA1, CYBB, BRCA2, VSX2, PMP22, HAO1, CEACAM7, ITGB2, ACSBG1, PAH, RPE65, KRT24, IGF2, CRELD1, TMEM130, LY75, SIM1, ASL, GPX2, NCF2, CYP1A2, PTAR1, U2SURP, SETD2, INA, C1QTNF1, DUS3L, PDE6A, CDK2, H2BW1, TPO, CCRL2, TBCK, TBC1D14, NOTCH3, PFKFB3, ZNF665, EZH2, POLE, OPTN, GIT2, RP9, CALCOCO2, KCNJ3, BTNL2, ITK, CSNK1G1, EIF2B4, RASGRP1, KCNQ2, PAX2, TBK1, GIMAP6, STOX1, COL12A1, CYP3A4, ACADM, PGM1, ZNF445, UNG, HHIPL2, GRM3, GSDMC, EFR3A, HSD17B4, ADGRG7, RNF213, LRCH3, USP25, RXRA, COX4I1, IRF6, PRPF8, CBFB, ASPA, TPM3, TACC3, TNK1, B4GALT6, TP53, CDH13, FRMPD1, SPINK5, PADI3, HRNR, GLE1, NSMF, UROC1, MTM1, MFSD8, MYOF, TFRC, IPO5, KIF11, KDM4B, PDLIM5, PARP1, CAGE1, MERTK, HFE, FAM120B, OR10C1, MSH2, GCNT3, KRT14, RPL5, MTOR, KLHDC9, CTCF, UFSP2, OR2A5, NPC2, VHL, AMH, DHFR, FANCD2, SPTAN1, HINT1, HNRNPH3, SCAMP3, RPL21, PAM16, CTNNB1, KLHL3, NR4A2, PHACTR1, TSHR, CRB1, PITPNA, NBN, MAVS, CYP11B1, MYL6, KDR, LSP1, HP, TTLL5, SMAD2, SVEP1, ANXA3, CSNK1A1, LAMA2, GFAP, CHKB, BST2, GRB2, MYH3, NR3C1, LILRB4, MYH6, HTR1A, MLH1, CYP39A1, ENG, HLA-B, LRP1B, PDE4DIP, SPRED3, GLUL, TMEM43, MMP11, HS3ST5, FER, SQOR, ITGA7, ANXA13, NAMPT, TRAPPC1, BIN1, SAG, ALDH2, NT5C, RSPO4, STAMBP, RARRES1, CD3D, ARPC1B, ALX3, CFI, FRK, ADAMTS9, ACTC1, WHRN, FGGY, FLI1, AASDH, KRT17, SAXO5, AKT1, CCDC39, HMGCL, TOM1L1, SEL1L3, BRD2, SLC20A2, FARSB, KRT76, BCS1L, ITSN1, RAC2, SOX9, NUMA1, AP1S3, IGSF10, CAT, GSTA3, PROM1, BMPR2, CDA, SPMIP6, CXXC1, TNK2, BCO1, OTULIN, HADHB, LDHB, ARSB, RPS6KA3, HBG2, CLDN14, OR4C46, NEB, CDC73, CTNNA1, AASS, COL10A1, SKIC3, HLA-DRB1, KRT12, COX7A2, GJB1, CD207, ATRX, EIF2AK3, GRIN3A, DDX18, CLEC12A, ATR, ALDH1A3, GCHFR, TLR5, PARK7, FGF7, MLPH, AACS, TREM1, GSTA2, SQSTM1, LGR5, PGAM2, FAM20C, CLRN1, UGT3A1, NUP160, ABL2, FH, RHO, NFU1, EGFR, FRMD1, HIKESHI, XDH, ANK1, HNRNPF, EP300, THADA, TYW5, COL4A2, MYC, CCDC137, SMG1, XRCC1, ACTL6A, GRK3, CHN1, ADA2, GNAQ, TUBA3E, CDH1, TG, TTR, TCF12, NFKB2, PRKAR1A, HBD, SHH, APOB, CYP19A1, TNRC6B, CD209, MRGPRX1, RITA1, SPTLC2, ATP7B, KCNMA1, GAN, PSTPIP2, API5, AKR1B10, MAN1B1, GSTA1, HRAS, GNB1, GRIN3B, APCS, EIF3M, TEK, NEU1, TEKT5, ANGPTL3, GANC, TUBB, HLA-DQB1, CAP2, SYP, NSMAF, CALM1, PDCD6, APOA4, CENPF, IQCF1, MRPS34, PCCA, SLC27A4, PATJ, PCDHGA1, LPL, FZD9, BMX, NTRK1, PDK1, PLK1, LGI1, ICAM3, CTNND1, SLC22A14, HSPA9, CCBE1, HLA-C, CTSC, MST1R, SMARCE1, ZFYVE16, ORC6, GATA1, SRD5A2, SDHB, MCM2, CEMIP2, KIF4B, GLYATL2, OR1A1, POLD1, CLDN7, MPI, GART, CHST4, DDX49, SI, CBR3, HCLS1, EHHADH, CRX, TC2N, ACSM1, CBL, BCCIP, CD3E, TMCC2, RAF1, PIK3AP1, PDLIM4, POLR3A, PARP4, FUS, ZAP70, DEAF1, GDPD5, RICTOR, CBS, TRPV6, PYGM, ABLIM1, ADA, TGFBR2, LRRK2, GATA2, ALDH3B2, CLOCK, CFAP221, HCK, CAPN1, OAT, AKR1C2, TTYH2, NPC1, TDP1, AFG3L2, KBTBD2, G6PD, IBTK, KLB, CRYGS, LAMA1, DNMT3B, ADAR, EPHA7, SCLY, TMED3, UCP2, SLC25A32, COX10, INSR, PIK3CA, ATP8B1, CBLC, SF3B3, PABPC5, ATP13A2, MYL12B, MT-CO1, CYBA, TLK2, DCLRE1C, FBXO15, ERBIN, UBA5, PLA2G6, PPIG, KBTBD13, TXNRD2, DNAJC13, NVL, CAD, SAMHD1, SNX1, MISP, PLAUR, ATP6V1B1, LEMD3, AKR1A1, PLXNA2, ZNF80, JPH2, CLK1, DARS1, PPP1R11, USP36, F9, CDAN1, MMP21, CSRP3, LARP1B, EPHA8, ENTREP3, SLC25A4, MYO1D, PTCHD3, UQCR10, ASCC1, RHOA, PHEX, KCNE3, VIL1, VNN1, MET, EDAR, CCNB1IP1, FES, PSG4, IGFBP1, DPYSL2, MAP3K7, CRYAA, UROS, HTATIP2, SERAC1, SLCO4A1, PNMT, TNS2, SLC4A1, MOCS2, NDRG2, GNB4, SF3B1, SLC15A2, APOC2, SERPING1, MEFV, CRACR2A, ANOS1, FAM114A1, PRELP, IL1RAPL1, ERCC4, ESD, IFT140, ARFGEF1, FLT4, ENO1, DLG1, ABCB7, ZBED5, RNF175, SSX7, CNOT3, GATA5, H3-5, KIF3C, GNAS, CCDC93, GANAB, PTPRF, GABRB2, CCDC88B, BRD1, BOD1, MYH7, MPG, DYNC2H1, TH, PGK1, ACE, PTPRD, ASTL, HELZ2, IQGAP3, SLC9A1, CCR5, OSMR, GCK, TK2, ETFDH, CYTH1, PCDHGA5, ARCN1, RPL35A, DRC7, TGM2, APOA1, ACTA2, BICD2, B4GALNT2, MUTYH, PTPRT, GINS1, EXPH5, F13A1, DUOX2, OPA1, SKAP2, TYROBP, SRPK2, HS6ST3, STOML2, CHL1, TMPRSS6, MUC13, KIAA1614, PTPRZ1, SERPINA1, DHCR24, ARFGAP3, CNNM3, SFI1, NEDD4L, ALOX12B, MYBPC3, NCF1, ALAS2, MYCT1, RPS19, EPM2A, MIB1, KAT8, XRCC5, FMNL2, HEMGN, TPM2, TPI1, MYOM3, MPP4, INO80, FYN, ZNF24, SHC4, F12, CCDC60, CLCN4, DHODH, UQCRC2, PPT1, KRT18, POM121C, OTC, IFNGR1, VANGL1, FDPS, MMP9, TEKT4, BMP15, DSC1, SLC16A6, MYO9A, ALOX12, NR2E3, ZFP69, RABL3, CD44, TWNK, APP, PAK5, HCN4, ELN, KRT73, RPGRIP1L, UCN3, CDKN2A, ITGA2B, COL6A3, ARVCF, TIA1, UHMK1, KANK1, ACOXL, AKAP9, NF1, TUBB2B, EPHX1, PPP2CA, ZNF569, CALM2, SPTBN2, FGF11, GOLGA5, FBXO3, SDAD1, F2, SELENOK, ECD, HBG1, NYX, OR51B6, GUCY2D, LUZP1, AHCY, PLK3, NKAP, PTK2B, TUBA1A, AQP6, FNDC1, PIK3C3, HLA-A, ATP6V0A2, VPS13D, KISS1, SGMS2, HOXB7, HIPK4, HCN1, IL36A, SMN1, CACNB4, BPGM, TP53TG5, CDKN1B, NUP153, FGFR2, SPTB, FOXC1, SACK1C, ANKZF1, CUX2, SRRT, CHD7, GLI3, MANEA, ASIC2, PRPS1, ADAMTSL3, JUP, MAP3K21, GRAP, CYP24A1, RAB7A, EXO1, GFPT1, CEP152, SLC5A3, TGDS, BAD, GALK1, APOE, FAM221A, SLC7A14, CIBAR1, SMC1A, GRIN2D, VPS35L, TAS2R16, ELMOD3, PPP1CB, SLC1A1, MAP2K3, MYH1, TBL1X, CTSD, CBX8, FGF23, VCP, LY9, CARD9, PTPRR, PRPH2, DHX37, CASP10, ATP5F1B, KCNH2, RNASEH2A, NDUFS8, SLC18A1, MUSK, CCDC70, KCNN3, NDST1, CNGB3, SYNE2, QARS1, ARID1B, SMAD4, SENP1, ADGRE1, EZR, PARP15, KRT16, MT-CYB, MAPT, NUP107, INAVA, FAM120A, BCR, VWDE, AVPR2, B3GALNT1, GCG, YES1, UNC5B, ANAPC4, TTPA, MAK16, MCCC2, OR4C12, METTL13, OR1D2, VWA3B, TEC, IGF1R, IRF3

Column: elife-82345-fig4-data1.xlsx-Src_substrates-SUBSTRATE
Genes (41): JUP, MEGF10, HLA-A, RPS6KA3, PTK2, PRC1, HCN4, FCRL3, PDHA1, KIF11, CNKSR1, DDR2, EGFR, STAT1, ITGB7, ENG, CDK1, PLEKHG2, FLOT1, FLT4, GRIN2A, PRKCD, RHOA, KNSTRN, RAF1, PDK1, SRRT, IGF1R, PTEN, FXN, APBA1, EMD, CYP19A1, CTNND2, TERT, HLA-B, GJA1, GAB1, IKBKB, PRKCI, ITGB3

Column: elife-82345-fig4-data1.xlsx-Src_substrates-SUB_GENE
Genes (47): TP53, PTK2, JUP, KIF11, HLA-A, HCN4, MAPT, SRRT, PDHA1, ENG, EGFR, CDK1, RET, FLT4, CDC42, ITGB3, IKBKB, CYP19A1, GAB1, FCRL3, PRC1, MEGF10, LMNA, FHL1, TFRC, GJA1, STAT1, ITGB7, KNSTRN, NRAS, HNF4A, CDKN1B, PLEKHG2, FLOT1, VIL1, CNKSR1, RAF1, DDR2, TERT, HRAS, EMD, HLA-B, PTEN, FXN, RPS6KA3, SRC, GRIN2A

Column: elife-82345-fig4-data1.xlsx-Abl_substrates-SUBSTRATE
Genes (8): PDHA1, PLEKHG2, RAPH1, DDB1, CDK5, BMPR1A, CDC73, MYLK

Column: elife-82345-fig4-data1.xlsx-Abl_substrates-SUB_GENE
Genes (9): DDB1, MYLK, RB1, TP63, PDHA1, PIK3AP1, CDC73, RAPH1, PLEKHG2

Column: elife-82345-fig4-data1.xlsx-Fyn_substrates-SUBSTRATE
Genes (8): STK11, SCN5A, RPS6KA3, PRC1, GRIN2A, CDK5, IRS1, CD3E

Column: elife-82345-fig4-data1.xlsx-Fyn_substrates-SUB_GENE
Genes (8): ABL1, MAPT, SCN5A, MAPK14, RPS6KA3, PRC1, GRIN2A, FYN
